Paper: PMC4284644 (part 2 of 2)
Gene lists read by software from the paper's tables and supplementary files (Rummagene). Names were converted to human gene symbols, whatever the organism studied; row order is not kept.

Column: ncomms6719-s5.xlsx-data5-Unnamed_7; ncomms6719-s5.xlsx-data5-Unnamed_8
Caption: Supplementary Data 4Metabolites associate with MALT1 methylation (meta-analysis p value<0.0001 and discovery p value <0.05)
Genes (12): RBMS1 ZFAND6 CDKAL1 ADCY5 PTPRD THADA GLIS3 TP53INP1 ANKRD55 BCL11A CAMK1D IGF2BP2

Column: ncomms6719-s5.xlsx-data7-Unnamed_7; ncomms6719-s8.xlsx-Sheet1-Unnamed_7
Caption: Supplementary Data 4Metabolites associate with MALT1 methylation (meta-analysis p value<0.0001 and discovery p value <0.05)
Genes (20): IGF2R PRDM16 KCNK9 GLIS3 CPA4 CCDC85A ADAMTS16 DLGAP2 PLAGL1 CDH18 GAREM1 NTM C9orf85 MZF1 MPC1 CTNNA3 GABRG3 TSHZ3 MRAP2 CHMP2A

Column: ncomms6719-s5.xlsx-data7-Unnamed_8; ncomms6719-s8.xlsx-Sheet1-Unnamed_8
Caption: Supplementary Data 4Metabolites associate with MALT1 methylation (meta-analysis p value<0.0001 and discovery p value <0.05)
Genes (21): GABRG3 C9orf85 CTNNA3 GLIS3 CDH18 CPA4 MRAP2 KCNK9 CHMP2A PRDM16 MZF1 ADAMTS16 TSHZ3 ZNF229 NTM IGF2R DLGAP2 PLAGL1 MPC1 GAREM1 CCDC85A

Column: ncomms6719-s5.xlsx-data8-Unnamed_4; ncomms6719-s9.xlsx-Sheet1-Unnamed_4
Caption: Supplementary Data 4Metabolites associate with MALT1 methylation (meta-analysis p value<0.0001 and discovery p value <0.05)
Genes (523): PTPRD TTC3 KIF2A SLCO3A1 KLF12 LRP2 SLIT3 CASP9 CYRIB SPOCK1 ORMDL2 ATRIP CRB1 NLGN1 CMSS1 CMKLR1 DAB1 ANKRD27 TSHZ2 AKAP1 SESN1 TCF12 SH3RF2 LTV1 DCC COG2 PCSK5 SARNP TRIOBP CTNNA3 PPP4R4 WDHD1 SHE NARS2 ARID4B CEACAM1 ANK3 TOX MICA GFI1B ATP6V0A1 ZNF470 TAFA5 CC2D2B HLCS LOC102725191 SLCO1C1 PKD1 SPINK4 CD1E SLC9A8 DHX29 PPIG PPP3CC IWS1 MTREX PLCB1 PRR4 ASB5 ZFPM2 ARL9 NR2E1 SCAF8 ANKRD45 HOXA3 GRIK3 OTUD6B FBXL5 RBM7 SNRPN DNAJC10 CBR4 PANX3 PRKN ASH1L BBC3 FIP1L1 GPR158 TNR TMBIM4 BLTP3A MDGA2 ALOX12 ENSA LPP FNDC8 FAM204A LRRIQ4 POLR2B POPDC2 CYP2C18 RALYL BACC1 PIGP TRDMT1 EVC2 ADGRG6 CEP44 SPIDR HBG2 AIG1 SNX27 HSD17B12 CAST NCAPD3 KLRD1 MYBPC1 SRP72 FILIP1L MYL12B IPCEF1 ZNRD2 ARID5B CNBD1 ZC3H4 MANSC4 ACO1 DOCK1 EGLN3 SLIT2 ELAC2 TJP1 ALDH1B1 ACTR8 DNAJC16 BMP5 CCDC9 PIP4P2 DMC1 TRIM43B GTF2E1 MGST2 ZDHHC11 CSMD1 TSC1 NIF3L1 CBX7 RNF130 CLN6 CLNK EXT1 PDZD8 SLX4IP ZBED11 AGBL3 CDH4 PDPR DLGAP1 EYA4 ATP10A XPR1 MAP3K4 ASIC2 SI ULK4 GABRG3 SLC2A13 AKT3 FNBP1 GNPAT GLCCI1 MYL10 LRRC34 METTL15 DOK6 SLC22A25 ATP6V1H NFIA POLR1C DNAH17 DNAH9 SH3PXD2A C3orf52 FASTKD1 DHCR24 MCPH1 WDR7 ZBTB41 ABCC1 EMILIN2 RAP1GDS1 PTPRT ARFGEF1 SORBS1 IPO11 DLG2 GPR61 CRB2 MAST4 SGCZ FBXO8 CNTNAP2 FYRD1 CSMD2 HOXA2 LDAH AKAP13 VWA8 RFX1 AGBL4 RUNX1 RIMS2 KDM2A CDC14C CCDC18 ARID1B GABRA2 ATPAF1 SUMF1 SEMA6D KIAA0586 ABCA12 BRD10 MSRA IMMP2L KIF13B CIB3 CACNA1E LARP4 FAM89B FTCDNL1 LTBP1 RGS20 RANBP10 UMAD1 TBCK KLHL42 ACP6 ANGPT4 OR51B4 NAA35 FHIP1A PALLD FSTL5 TBC1D5 ASPHD2 DPP10 ZNF292 WNT5B KDM4C LSAMP HSD17B11 SH2D4B SNAP23 GPC5 LRRTM3 RXRA GPATCH4 KCTD1 BBS4 TTN PTK2 TENM2 SERPINF1 GFRA2 FGF14 CASP4 TMEM181 HBE1 TBCD RHCG PPIL3 ALCAM OR51B6 FAM117B ITPR2 CLIC5 ZNF341 BTN3A2 DEPTOR JHY PCDH15 RTN1 CACNA1C EHBP1L1 CC2D1B TMEM117 ZMAT4 HERC3 CCDC85A SMYD2 KCNMB2 MDM4 APBB1IP DOCK7 COX17 CCDC51 JARID2 CBLL1 ZSWIM6 SPRED2 ZNF391 XPNPEP1 HSPA13 RFFL NCAPH LOC400499 STARD13 JMJD1C LAMA1 ODAD1 ASTN2 KDM3A SBF2 TMA7 KLHL22 CMTM8 ZSWIM4 GNS CDH8 TMEM232 ZC3H12D RAD51D TUBA1C PCBD2 CENPP QKI SPATA31C1 CRTAM ILK MYO1H CNTN1 CD69 HSPE1 DLG5 RSAD2 OSTM1 PTP4A1 COL21A1 VIM CROCC NRG3 TMEM128 PRPH RNF144B COG7 COL11A1 PLXNB1 DDX17 LRBA SLC25A26 HNRNPU BBS9 ZNF71 BCAS3 SNTB2 AMIGO1 CDH20 ASCC3 VPS26B PIK3R5 EXOC6B PIP4K2A ROCK1 USH2A HRNR CCNYL1 LRRC73 FASLG COLQ FREM3 MED15 ESR2 UGP2 PIK3C2B RSU1 EBF1 LEMD3 CXCL12 NR5A2 RAB10 FHDC1 IL27RA CYP2C19 SUDS3 CABP1 CNOT4 UNC5C EPSTI1 SLC22A10 SMIM10L1 HS6ST3 RAD52 ST6GALNAC3 PRKCI B3GAT2 ANO4 ST7L LRRC2 CAMKMT GGPS1 SORBS3 TAS2R30 AK9 TMEM268 FAM32A YIPF3 NUBPL SHLD1 RGS6 C1orf94 CFAP418 PPP1R12B RANBP6 TAFA1 PELI2 AFG2B ILDR1 FMN2 WWOX IL6R ZNF852 SEC14L1 WDPCP RAD18 RBFOX1 PRCC TRHDE ANKRD11 COLEC10 MS4A2 MLIP ITSN2 ACAP2 LHFPL3 NIPBL PHF20 AP1M1 NSUN7 PCDH7 NECAP1 IQCJ UNC5D CES5A SYN3 CMPK2 ZSCAN23 VKORC1L1 PRKCB RPS3A PIBF1 TRPC1 FER1L6 BIN2 HPS4 LDB2 AP3B1 MSANTD4 KSR2 EFCAB14 TAF1B SLC10A7 MALSU1 EVC CREB3L2 CAPRIN2 BCL6B STAB2 OR5I1 VSNL1 FAM227A SNX10 OTOP1 CFAP54 THEMIS OR51B5 CD1B PRP4K GARNL3 YIPF4 TSKS PRMT5 LTBP3 POTEC GDF6 NEK10 TBX4 AOPEP THOC1 RAB3GAP2 SRL GABARAPL1 ADAMTSL3 TXNDC15 HIBADH BATF3 DIAPH3 NKD1 PRTG NLRP7 RPRD2 MIPOL1 GATM ANKS1B MYRFL MTX2 TOMM22 ZBTB24 TAOK3 TRAPPC9 CACNA2D3 TSNAXIP1 KANK2 ARSG ZNRF2 SLCO1A2 CWC27 MCTP1 MARCHF7 SIAH3 FSAF1 SLC20A1 CRIPTO MPEG1 CDK5RAP2 SMAGP ARHGAP24 PHACTR2 B3GAT1 RNASEK AP2A1 UBE4B MNX1

Column: ncomms6719-s5.xlsx-data8-Unnamed_5; ncomms6719-s9.xlsx-Sheet1-Unnamed_5
Caption: Supplementary Data 4Metabolites associate with MALT1 methylation (meta-analysis p value<0.0001 and discovery p value <0.05)
Genes (522): XPR1 NIF3L1 FSTL5 B3GAT2 TAF1B MDGA2 RASSF5 WDHD1 JMJD1C NFIA LHFPL3 SEC14L1 DHX29 ZDHHC11 THEMIS SMAGP DNAH17 SPON1 EGLN3 SORBS1 METTL15 CMPK2 SNX27 TMBIM4 MYL12B WDPCP FBXO8 PIP4P2 CDK5RAP2 QKI FBXL5 PRCC GRIK3 VWA8 ASB5 PPIG TAOK3 AKAP1 CWC27 FHDC1 CENPP NIPBL BCAS3 RPS3A SNX10 KIF13B SNRPN PIP4K2A ASPHD2 WNT5B ATPAF1 TUBA1C GPR158 CCDC85A SPIDR PRKN COL11A1 SH3PXD2A SH3RF2 KIF2A SBF2 PPIL3 IL6R RSAD2 TRIM43B TAFA1 GABARAPL1 VPS26B CABP1 ZNRF2 HLCS PALLD MANSC4 LDAH ELAC2 PANX3 MYL10 RAD51D GGPS1 NOL12 BCL6B NLGN1 RNF144B LARP4 MSANTD4 FYRD1 AIG1 ABCC1 TBC1D5 XPNPEP1 TMEM181 SLIT2 ZC3H12D ENSA RAB10 LPP SYN3 CMSS1 PRMT5 CREB3L2 RSU1 CNTN1 TOMM22 TRAPPC9 HERC3 CRTAM AK9 TRPC1 EXT1 ARSG ACP6 CBR4 TRIOBP VSNL1 PDPR CEP44 B3GAT1 IPO11 ZSWIM4 BBS4 LTBP3 AGBL4 RANBP6 MS4A2 PTPRT GFRA2 LRRC34 SIAH3 PCDH7 ANK3 CRB2 CASP4 ORMDL2 PLCB1 FIP1L1 ZC3H4 CCDC51 AP3B1 GFI1B FHIP1A IPCEF1 DCC GDF6 EBF1 COX17 RFX1 NRG3 SLC10A7 MICA HPS4 SLC20A1 SUMF1 OR5I1 RBM7 BACC1 GABRA2 TAFA5 MCPH1 POPDC2 WDR7 ITSN2 CC2D1B TAS2R30 ZFPM2 LTBP1 SNTB2 DDX17 ULK4 ODAD1 AMIGO1 ACTR8 ABCA12 MCTP1 PTP4A1 TXNDC15 DLG5 CRB1 SGCZ TCF12 SMYD2 CYP2C18 RAD18 IWS1 COL21A1 LEMD3 CD1E ANKRD11 TSNAXIP1 TJP1 FREM3 ATP6V0A1 MLIP PCBD2 RGS6 ALDH1B1 CLNK RAD52 CNBD1 THOC1 LSAMP NKD1 DOCK1 MPEG1 MTX2 NR5A2 PHF20 EVC SLCO1C1 CNOT4 MALSU1 NR2E1 NLRP7 KIAA0586 GNS DNAH9 ZNF470 BTN3A2 JARID2 SESN1 SRL SLC2A13 OTOP1 NAA35 ARID4B HSPA13 TMA7 APBB1IP ADGRG6 TNR KDM3A STAB2 ANO4 FNBP1 HOXA3 CFAP418 MSRA SRP72 TSC1 SLC25A26 IQCJ-SCHIP1 RTN1 RIMS2 MGST2 KDM4C PTK2 HSD17B11 NARS2 CSMD2 MAP3K4 SERPINF1 CYRIB PHACTR2 KLF12 CDH8 SLCO1A2 CC2D2B SPINK4 ARHGAP24 YIPF4 BLTP3A KLRD1 ITPR2 NEK10 SLC22A25 BATF3 ZNF391 BBS9 RUNX1 CBLL1 PDZD8 TRHDE KANK2 PRPH FAM204A POLR1C HS6ST3 AGBL3 AFG2B CAST AKAP13 TBCD ROCK1 BBC3 EPSTI1 KSR2 CIB3 SI EMILIN2 TBCK FAM89B TMEM117 FAM32A TSHZ2 NECAP1 DNAJC10 SEMA6D LRRTM3 PLXNB1 EHBP1L1 KLHL42 MIPOL1 NSUN7 TTC3 MTREX KCNMB2 ALCAM CEACAM1 RANBP10 IQCJ PRTG PRR4 NCAPH OR51B4 RAB3GAP2 ARID5B ZSWIM6 VIM ZMAT4 ZNF292 PRP4K PIK3R5 ASTN2 LRRIQ4 AKT3 RGS20 ILDR1 DHCR24 GPR61 LRBA CROCC FASLG GTF2E1 RBFOX1 CDH4 FER1L6 GLCCI1 PCSK5 SLIT3 COG2 GABRG3 RNF130 FGF14 TMEM128 PPP4R4 ARFGEF1 SORBS3 C3orf52 CSMD1 FASTKD1 CLN6 ATP10A CES5A PPP3CC LDB2 GNPAT ZNF341 ASCC3 EXOC6B HSD17B12 LAMA1 ZSCAN23 SH2D4B CCNYL1 LRRC2 MDM4 USH2A SNAP23 RFFL PIGP CLIC5 DLG2 ZBTB41 DOCK7 ANKRD45 KLHL22 ADAMTSL3 CD69 SUDS3 MAST4 RAP1GDS1 CACNA1C HIBADH SCAF8 YIPF3 NCAPD3 UGP2 CAPRIN2 ARID1B DEPTOR SLCO3A1 JHY SHLD1 OTUD6B DAB1 PELI2 WWOX DOK6 ASIC2 LRP2 COG7 TTN BMP5 CXCL12 KAZN TMEM268 PTPRD OR51B6 MYO1H DLGAP1 ANKS1B EYA4 SLX4IP PCDH15 PRKCB ZBTB24 CTNNA3 ATP6V1H NUBPL ESR2 FILIP1L DMC1 KCTD1 MED15 ILK C1orf94 DNAJC16 EVC2 COLEC10 CBX7 DIAPH3 CACNA1E RXRA KDM2A EFCAB14 FMN2 HRNR CCDC9 PIK3C2B AOPEP RNASEK CDH20 CASP9 FSAF1 RALYL CACNA2D3 IMMP2L AP2A1 LRRC73 GPATCH4 HBE1 RPRD2 CD1B CRIPTO UNC5D SARNP TMEM232 FNDC8 CYP2C19 TAS2R14 SPOCK1 ZNF852 CCDC18 ACAP2 BRD10 SLC22A10 ZBED11 ST6GALNAC3 HOXA2 SPRED2 ANKRD27 OSTM1 CFAP54 GPC5 ARL9 POLR2B MYRFL PRKCI TRDMT1 GATM ANGPT4 ZNF71 HSPE1 HBG2 TSKS TBX4 TENM2 CMKLR1 COLQ ALOX12 SNURF SPATA31C1 MYBPC1 SHE BIN2 ACO1 CAMKMT PIBF1 ATRIP ZNRD2 PKD1 IL27RA DPP10 GARNL3 OTUD7B CNTNAP2 PPP1R12B TOX UNC5C LTV1 VKORC1L1 STARD13 RHCG SLC9A8 ASH1L FAM117B ST7L AP1M1 POTEC MNX1 UBE4B CMTM8 HNRNPU
